Gene lists read by software from the paper's tables and supplementary files (Rummagene). Names were converted to human gene symbols, whatever the organism studied; row order is not kept.

Genes (5): BLM RECQL RECQL4 RECQL5 WRN
Column: v1.xml-Table_2-RecQ_protein

Paper: PMC5903426
